Gene lists read by software from the paper's tables and supplementary files (Rummagene). Names were converted to human gene symbols, whatever the organism studied; row order is not kept.

Genes (5): ACKR2 CENPX DIO2 MAB21L3 UBA7
Column: MEN-25-e70055.nxml-TABLE_1-Set

Paper: PMC12550494
